Paper: PMC9159670
Gene lists read by software from the paper's tables and supplementary files (Rummagene). Names were converted to human gene symbols, whatever the organism studied; row order is not kept.

Column: glac058_suppl_supplementary_tables.xlsx-table_5-A_RT-qPCR_primers
Caption: Click here for additional data file
Genes (10): CAV1, DES, HPRT1, LMNA, MYF5, PABPN1, POLR2A, PPIB, TP53, UBC
